Gene lists read by software from the paper's tables and supplementary files (Rummagene). Names were converted to human gene symbols, whatever the organism studied; row order is not kept.

Genes (514): CSRNP1, KRT23, SASH1, FAM107B, CASTOR1, ADAM9, UGP2, MTSS2, IL1RAP, TMOD1, HERPUD1, CLIC4, SAMD5, FOS, SPDYE8, DMXL1, ADAMTS6, SLC25A16, SLC2A11, ELL2, CMIP, CSGALNACT1, LGALS12, RRBP1, PARD3, CGB7, COL27A1, SPNS2, DNAI1, MRGPRD, NECTIN4, ATP2B4, CSF1R, IGSF8, EEIG2, RHOB, COL5A1, EPS8L1, CYP2C18, OPHN1, FRMPD1, TARBP1, WNT10B, PDE4D, TREML2, BIN2, CGA, LMNA, CMKLR2, CETP, C1orf115, RFPL4A, P3H2, NCOA3, PXDC1, ACKR3, CGB8, CKMT1A, SEMA4C, SPDYE10, ST3GAL1, PRKD3, ANKRD37, SLC39A8, CPM, IQSEC1, ST8SIA4, MAN1C1, FMNL2, SLC16A4, KRT18, PDGFRL, PPP1R15B, ELF1, PRSS41, ACER2, P3H1, PSG7, ERVV-1, CRYL1, AFAP1, PRKAB2, PLEKHA2, CAP2, FANCE, SPTLC3, OVOL1, AIP, CSNK1E, ACTN4, FMO5, COTL1, PADI3, CYP11A1, UBE2Q2, LBP, TBX3, SLN, NDRG1, MBNL3, FCRL1, SDC1, ARHGEF5, ZCCHC2, HSD17B4, NUCB2, SPAG4, ANXA4, PIP5K1C, PHYKPL, PPP1R3B, SLC2A10, DOCK11, COL4A1, MSH6, SYDE1, TFF1, USP43, ATP10D, PROCR, AGO2, QSOX1, LAMC2, WNT7A, SEMA4B, N4BP3, FOSL2, SLC28A2, TSPAN13, TNFSF10, IL2RB, EXT1, SGPP1, SLC38A3, ZNF846, AVPI1, CRISPLD2, SELPLG, FAM43A, ZNF440, GPR32, STON2, LIN37, COL6A3, STK10, ITIH4, DOP1B, ATRN, GRK5, DUSP16, C5AR1, DRICH1, GADD45B, CDKN1A, SWAP70, PXDN, GPR146, SPDYE13, PTH1R, CLEC11A, CYP1A1, MAP3K8, ATP11A, IRF2BP2, ID3, TOM1L2, PSG6, C5orf63, C3orf52, HCAR3, CSTB, RHOBTB2, ADGRE5, LEP, IFNAR2, SLC6A4, CYTH1, PIK3C2B, PDIA4, LMBR1L, PTGDS, SIK1, HSD3B1, GMCL1, ARHGAP30, CXCR6, RCN3, ZNF280A, PITX1, MLLT11, CALB2, MXI1, CLIP1, GPT2, TWSG1, OPN3, ALG9, GPX3, TEX14, TNFAIP3, MANSC1, KCNK1, PLIN2, RALB, ERVFRD-1, JAZF1, ADAP2, INSR, MAPRE3, GLI3, PACSIN2, MFSD12, HACL2, MED13L, SECISBP2L, BASP1, FLNB, ARHGEF35, C2orf92, FSTL3, PSG4, SLC6A3, TRPV2, TMEM45A, CD59, CD68, TMEM134, FKBP14, NPEPL1, SCARB1, LRRC1, PDE4DIP, BORCS5, FAM114A1, RABGEF1, IRF8, HSPB8, SERINC5, SLC7A8, PLAC8, AFAP1L1, TMEM91, LIFR, RALBP1, RPS27L, LRRC8C, TFPI, LY6K, PALM2AKAP2, TAS2R5, MAFK, GFPT1, SPDYE12, MYOF, BCAR3, CCNY, SFXN3, CTH, SLC40A1, ACADVL, ATF3, PSG11, NFIL3, CPEB4, MMP12, PPFIBP1, PXN, OBSL1, CORO6, ISG20, SGK1, LRP8, GCNT1, ADM, ERVV-2, KRTAP5-4, CAV2, ANGPT4, DENND4A, SEMA7A, ALOX5, PCSK6, FMN1, PSG5, GPCPD1, SLC7A1, GALNT2, NEURL1, TFRC, CRISPLD1, ERO1A, SACK1D, LITAF, CSF2RB, EDARADD, ZC3H12C, COL21A1, CYP19A1, RAB8B, TM4SF5, RNF133, SLC6A8, EZR, HTN3, PRKCZ, AFF1, YIPF6, GJA5, FAM13A, LGALS16, PCDHB6, GDF15, SH3BP5, ID2, ERGIC1, AKAP12, FXYD4, CHSY1, SLCO4A1, CGB1, SELENOW, SLC43A2, TINCR, MOCOS, PRND, SLC6A19, LYN, DEPDC7, MYO10, RFPL4AL1, PSG9, GPR157, PLEKHA6, FAM156A, GPC1, SDHA, MARVELD1, TGFBR2, GALNT3, GPR87, ZNF703, IER5, ARID5B, LPCAT1, DUSP1, ADAM19, CKMT2, SOCS3, QNG1, SMPDL3B, PDIA3, FGL1, HS6ST1, CAPN6, PGM3, TGFB1, MAN1A2, TNFAIP2, ADGRF4, ARRDC3, ITIH5, TNS3, TNFAIP8, NACAD, HSD11B2, MOB3A, C1orf21, IDH2, TANC1, RUSC2, PSG3, METRNL, GSN, SEC24D, S100P, RAB11A, WEE1, KRT17, PCBP3, TGFBR3, EFNA1, FLT4, ADSS1, EXPH5, GOLGA2, RFLNB, PAM, ALPG, AMPD3, EIF2B2, ACACB, SAMD4A, GRAMD1B, ANKRD13A, JAK1, SLC30A1, PADI1, CD46, LGALS1, APOL4, AGXT, SCUBE1, DYNC2I1, RASEF, ETHE1, NR4A3, FHL2, NFKBIA, COG6, P4HA1, OR52E6, CGB2, PABIR3, CHST11, TREM1, OLR1, ESYT2, LETM2, C4orf36, SEC24A, ZBTB10, RYBP, ALOXE3, PGF, FKBP10, FYN, UBN2, ST6GAL2, CYRIA, SSH2, SP6, KLF10, ELF4, PLEC, IGF1R, HSPG2, IER3, LRRC15, MAST4, SAT1, ELMO1, ENG, ACO1, DEGS1, ZNF841, SIDT2, FBXO32, LAPTM4A, SLC2A1, CLDN10, TET3, SPDYE17, KDELR3, IL10RB, LYPD3, EMILIN2, TRIB1, FRMD4A, NOTUM, SEMA6A, SERPINE1, HK2, AXIN1, OPTN, PSG1, TBC1D10A, PFKP, LRRC32, PERP, COBLL1, DUSP5, MCTP2, HSPA2, NOL4L, SIL1, NRN1, IFNGR2, SNX25, CHPF, OR1F1, FGD4, LHB, ASPHD2, BHLHE40, FNDC3A, CXCR4, DUSP4, STAT5B, WSB1, TMEM40, STRC, SERPING1, CSRP1, HBZ, PSCA, HEY1, RAB17, EGFR, PRKAG2, C12orf75, ANXA1, INHA, MKNK2, MICAL3, UGCG, LAIR2, TINAGL1, PLCD4, EFNA3, PSG8, SNAI1, MTARC1, RDH13, APOA2
Column: Table_1.xlsx-UP_FSKvC-Gene_Symbol
Caption: fold change (FC) either ≤-2 or ≥2, and P-value ≤ 0.05 (Figure 2A and **Supplementary Table 1**)  Click here for additional data file

Genes (532): FANCE, BASP1, SPATA13, SPDYE17, PDIA5, PABIR3, TGFBR3, PDCD4, PTGDS, PDE4D, ERVV-1, NFKBIA, HSD3B1, DUSP1, ARHGAP30, AIP, JAZF1, N4BP3, SFXN3, AFAP1L1, RASEF, GPR87, PGM3, GOLGA2, TANC1, DEGS1, COL27A1, APOA2, SELPLG, LRRC32, KRT17, SLC25A16, MARVELD1, EEIG2, STON2, NDRG1, P4HA1, ARRDC3, CRISPLD1, TNFAIP3, WEE1, OR52E6, PSG8, SEMA4B, C3orf52, SLC38A3, DUSP16, MTARC1, LRRC8C, HK2, MYOF, RFPL4A, PHYKPL, ZNF440, PERP, CYRIA, HSPG2, PXN, MAFK, GPCPD1, ATP10D, ATRN, HERPUD1, MKNK2, SGPP1, GRK5, PSG7, SLC43A2, COL21A1, CSNK1E, NCOA3, CAPN6, PRND, EZR, ST6GAL2, LGALS1, IGF1R, FAM156A, C5orf63, GMCL1, TSPAN13, PPP1R3B, NR4A3, ANKRD37, SEC24A, DENND4A, TWSG1, ELF1, LMBR1L, GALNT3, CSF2RB, FKBP14, OLR1, UBE2Q2, LGALS12, FAM89A, COXFA4L3, OPTN, CPEB4, ZBTB10, TMEM45A, RUSC2, PRKAG2, NEURL1, EFNA1, MLLT11, LYN, PADI3, NOTUM, CD46, LGALS16, BHLHE40, FRMPD1, CGB5, ARID5B, SERINC5, TINAGL1, PPP1R15B, ADAM9, C1orf21, COBLL1, RALB, P3H2, RFLNB, PLEKHA6, S100P, PARD3, OBSL1, FBXO32, SYDE1, MBNL3, PALM2AKAP2, CLDN10, FCRL1, TNFAIP8, AGXT, MAPRE3, CMKLR2, EGFR, TFPI, RABGEF1, MSH6, ATP11A, TFRC, SAMD4A, HSPA2, TINCR, EXT1, SLC2A10, EIF2B2, SECISBP2L, BLACAT1, LAPTM4A, NRN1, ANXA1, ARHGEF35, ADM, CALB2, CRYL1, ACTN4, C12orf75, CPM, ID3, COG6, CKMT1B, FGD4, RAB11A, LAIR2, TAS2R5, METRNL, KRT18, IGSF8, CGA, SLC6A19, SMPDL3B, TVP23C, SNAI1, MMP12, SEMA4C, NFIL3, LIFR, TMEM91, TGFB1, HACL2, CLIP1, SLC6A4, HS6ST1, FKBP10, GADD45B, SLC6A3, TMOD1, RPS27L, RNF133, DRICH1, SIDT2, AFAP1, ISG20, SLCO4A1, PXDC1, ACO1, ATF3, MXI1, MED13L, FRMD4A, CGB7, CSGALNACT1, STAT5B, QSOX1, OPHN1, OPN3, SLC25A15, ELMO1, ST8SIA4, ANXA4, SLC40A1, FAM156B, SERPINE1, LRRC1, CHSY1, SLC39A8, CKMT2, AGO2, UBN2, RCN3, TMEM134, IFNGR2, AKAP12, FMN1, SIK1, FAM43A, UGP2, FAM114A1, ZNF703, KRTAP5-4, LYPD3, PHLDB2, EPS8L1, SACK1D, PDIA4, TET3, STK10, CYP1A1, ESYT2, NUCB2, CORO6, NECTIN4, TGFBR2, MFSD12, TNFAIP2, CSRP1, QNG1, PSG4, LEP, MYO10, GJA5, MCTP2, ZNF846, C5AR1, BORCS5, MTSS2, PSG5, MICAL3, ADSS1, PCBP3, ACACB, CYP2C18, CHPF, TRIB1, IRF8, EMILIN2, LBP, PDE4DIP, EFNA3, GDF15, TREM1, WNT7A, PRKD3, TREML2, KCNK1, ERGIC1, SDHA, PADI1, WSB1, CDKN1A, ANGPT4, PCSK6, SLC7A8, FAM107B, SEMA6A, EPN2, PITX1, ZCCHC2, CXCR4, CYP11A1, SLC30A1, PLEC, PLAC8, HEY1, YIPF6, FHL2, NOL4L, COL6A3, HSD17B4, FNDC3A, GPR32, MAP3K8, MRGPRD, IER3, CAV2, PGF, IL2RB, HSPB8, LMNA, TNS3, WNT10B, GALNT2, RFPL4AL1, RYBP, CTH, SCUBE1, PNKD, CGB8, PSG1, CYP19A1, SSH2, SP6, NACAD, C1orf115, CGB1, ADAP2, FLT4, CD68, CCNY, CYTH1, PROCR, ALOX5, IFNAR2, DNAI1, CXCR6, CAP2, OVOL1, RAB8B, COL5A1, SCARB1, SNX25, BIN2, FOSL2, PRKCZ, RALBP1, MAN1A2, UGCG, PCDHB6, SEC24D, GPT2, SGK1, APOL4, SLC2A1, DOCK11, ST3GAL1, TRPV2, ADAMTS6, ETHE1, ERO1A, ACKR3, FLNB, CSF1R, ALPG, SPDYE13, GSN, TOM1L2, INSR, LY6K, TARBP1, ZNF280A, SERPING1, TBX3, ALOXE3, EDARADD, LAMC2, DMXL1, FYN, CETP, PSG3, GLI3, LITAF, GRAMD1B, LRP8, ATP2B4, PLEKHA2, KLF10, NPEPL1, MOB3A, OR1F1, LIN37, JAK1, LETM2, HBZ, ADGRE5, CD59, FAM13A, ADAM19, CSRNP1, PDIA3, COL17A1, PIK3C2B, SLC7A1, ERVV-2, DYNC2I1, RDH13, PAM, SPDYE8, SLC2A11, CHST11, HTN3, SPDYE12, PSG9, PACSIN2, EXPH5, GPC1, LPCAT1, IL10RB, SH3BP5, FOS, TM4SF5, PIP5K1C, KRT23, CLIC4, PLCD4, CRISPLD2, PSG6, TNFRSF1B, P3H1, AXIN1, PFKP, LHB, SPTLC3, CKMT1A, PRKAB2, TEX14, MOCOS, ALG9, TFF1, GCNT1, MANSC1, COTL1, USP43, AMPD3, RRBP1, RAB17, C4orf36, ELL2, HCAR3, PLIN2, SLN, IRF2BP2, PPFIBP1, ELF4, ACER2, SAT1, INHA, GPR157, TBC1D10A, ACADVL, SLC28A2, TNFSF10, SELENOW, DUSP4, PXDN, AVPI1, SLC16A4, CASTOR1, GFPT1, SOCS3, FXYD4, RHOB, DOP1B, ADGRF4, GPX3, COL4A1, OR2A7, DEPDC7, CSTB, RHOBTB2, SWAP70, SPNS2, FMNL2, STRC, ZNF841, PTH1R, PRSS41, ARHGEF5, ASPHD2, SDC1, MAST4, SIL1, SAMD5, KDELR3, TMEM40, SPAG4, BCAR3, ID2, ENG, FGL1, GPR146, CMIP, PSG11, MAN1C1, IL1RAP, PDGFRL, SPDYE10, SEMA7A, SASH1, ITIH4, PSCA, DUSP5, SLC6A8, ERVFRD-1, IDH2, AFF1, ZC3H12C, C2orf92, ITIH5, TMEM107, CLEC11A, CGB2, LRRC15, FMO5, HSD11B2, IER5, FSTL3, ANKRD13A, IQSEC1
Column: Table_1.xlsx-UP_FSKvC-Colonne1
Caption: fold change (FC) either ≤-2 or ≥2, and P-value ≤ 0.05 (Figure 2A and **Supplementary Table 1**)  Click here for additional data file

Genes (954): HMGB1, PNP, LRIG3, RBM38, FAM13B, TADA3, ACAT2, MPV17L2, PSMB9, TAS2R14, C9orf40, NDC80, MARK1, KIF15, NUDT3, FPGT, MRPL13, H4C9, ZNF35, ACOX1, MRPL2, FAT1, SORBS2, TMEM106C, MTHFD2, SLC7A6, MRPL15, ACOT13, NUAK1, JADE1, NUDT5, CD99, LRRCC1, PARP1, BUD23, DZIP1, MCCC2, PTTG1, RAVER2, VDAC3, C2CD5, ACOT7, CISD1, OSBPL3, DOLK, SERPINF1, CRAT, H3C13, ARK2N, DTL, CCDC126, PRKACB, SAXO6, SYDE2, QSOX2, CALM2, OTUD6B, ZNG1E, AP2A2, UBE2E2, SEL1L3, TMEM120A, GPAM, NUP107, NEIL3, ENAH, PAICS, HELLS, MRPS17, SIPA1L2, PLS1, NCAM1, DCUN1D4, POLR3G, MAP4K4, TM7SF3, HSBP1, LMO7, CDC20, JADE2, ANAPC10, ATP1B3, PIAS2, DUT, CCNA2, C6orf136, COX8A, SNRPB, YARS1, EIF1AX, SESN3, MGA, PSMC4, IFITM3, MRPS25, SHISA5, TACSTD2, CDKN2A, MICB, GREB1L, DNTTIP1, TUBE1, SMURF2, GAS2L3, C4orf46, HSPE1, FH, ANAPC4, DMAC1, SLC16A10, PMP22, POLA1, CDC25A, FHOD3, TEKT5, CARS1, SLC1A5, UQCRQ, SLC1A4, NID1, MAPK8, ORC5, PRPF19, H4C5, MYL11, ATAD2, BCL2L13, TFB1M, TIMM23, AP2M1, FKTN, KPNA2, TMEM170A, CIP2A, MAK16, TMEM135, DHX9, OR8G1, PSIP1, CCT5, PGC, SPECC1L, ITPK1, FXN, NRSN2, BCKDHB, PTPRG, AJAP1, H2AZ2, CABLES1, IFITM2, HPRT1, NUP188, NSD2, H2BC14, MRAS, EPB41L2, YAP1, ZBTB8A, IFI6, SULT1A1, ANKEF1, INTS7, AFG2A, SCAF11, NCOA4, MCRS1, LIN28A, PPM1G, SCOC, CCBE1, DPH6, TTN, DMKN, IFITM1, ECHS1, MAP7D3, FERMT1, GTPBP8, GOT2, GTPBP10, HNRNPD, RXYLT1, CYSTM1, SUN3, PRPS1, MUC3A, SCARA3, PTMS, NECTIN1, MORC4, LY6E, HACD3, SEMA6D, ATP5MC3, GLS, ZNG1A, NAT10, CPSF6, BCAT1, ARRB2, ERH, BMP4, ACACA, SLC19A3, FOXO4, NR2F2, GOT1, EML5, SLC20A1, FIRRM, NREP, RNF115, MOB4, ACP2, COMMD4, CSRP2, PLPP3, SEH1L, AJUBA, MARVELD2, TMPO, USP7, VBP1, NIP7, NSMCE4A, XRCC3, RCAN1, ADRM1, ATP5ME, MRPL34, RANBP3, LPCAT3, ANKRD6, PHACTR2, ASNS, TACC3, GRAMD2A, TRIM32, TOMM5, PDGFA, EIF2B3, MTPAP, NUP160, PARPBP, ZDHHC3, PHC1, PTPRU, FOXK2, CA2, MTERF3, NEMP1, ARHGAP35, TSLIG3B, MRPL36, RBM8A, FSCN1, NAA20, UQCRFS1, NDUFA5, FAM53B, GNPDA1, COMMD7, HDGF, ATP2A3, RPUSD3, ZNF639, GATD3, CCDC141, TRMT6, KIF18A, RBM3, DARS2, STK39, RPF1, PLK1, FSD1L, MRPS12, DMD, IPO5, WDR77, DNAJC6, NFE2L2, CAMK2N1, NAA40, BMAL2, MDFIC, ABCG2, PDCL3, C1QBP, LYRM2, ARHGAP11B, AKTIP, HSD17B10, SNX24, JDP2, URM1, MIS12, KIFC1, CYCS, RUVBL1, RNF138, MRPL40, TMPRSS13, CREB3L3, MYL9, SHMT2, SREBF2, HSPA9, FZD5, MPP1, TMEM267, LEPROTL1, SRSF7, EFNA5, PXMP2, COQ10B, FIGNL2, ALYREF, B3GALNT2, C1orf105, MSI2, HLTF, TBCCD1, DHCR24, LRPAP1, PHF11, DHCR7, SNAPC1, STK17A, TIGAR, SH2D4A, TMEM9B, MALSU1, NHLRC3, NT5C3B, MBOAT2, UHRF1, TEAD4, SLF1, LMAN2L, TXNL4A, CCDC88C, SLC6A9, ADSL, FARSB, MMD, POLR2L, BAG2, CARMIL1, PLXNA2, TRERF1, TMEM192, TCF7L1, B4GALT6, KPNA5, ZMYND11, TPM2, KLHL9, PDZD2, PSMG1, ARHGAP26, NDUFAF4, NDUFB8, SPAG5, ABHD12B, PRDM6, CHAC1, CEP15, PTGFRN, SLC34A2, ACTR1A, GTF2H2, PKP4, DDX39A, PUS7, CDK4, DPY19L1, GCNT2, SRD5A3, PIGW, PSAT1, SSX2IP, H3C15, RPP30, COX20, EIF3J, SLC48A1, HNRNPM, STARD7, RNF128, NTAN1, TUBD1, TJP1, TIMM13, H4C4, CORO1A, NUP155, H3C8, HADH, G6PD, F3, LMNB1, FASTKD2, TLCD5, LBR, CDC7, UQCRH, SNX2, PCCB, SARM1, RPP40, SPEN, PAK1IP1, HERC6, FYB1, NCAPH, AARS1, CYP20A1, AP1M2, AKR1B10, NUTF2, TRIM17, HUNK, TAPBPL, ZNF215, RNF150, HSPD1, BUB1, IARS1, COL12A1, COX6B1, SAP30L, CCDC34, RLIG1, CDK14, SMARCD1, SPDL1, NLRP2, ACTR6, AASS, STIL, THOC1, MECR, CEMIP2, LDLRAD3, IDE, ALMS1, NARS1, ABHD18, H2AC13, MAPKAPK3, MRS2, EXOSC8, CCDC169, LSM4, EPCAM, SRPK1, DNPH1, VLDLR, EMC8, CA12, ZWILCH, NHEJ1, PHGDH, FKBP4, ZC3HAV1, CEP120, DDT, TMEM191C, SLC7A11, CASP14, MRPS23, ACAT1, NAXE, CSF3R, ORC6, PUF60, ARRB1, VANGL1, CCL28, HNRNPDL, MRPS16, STAU2, NDUFAF5, PIP5K1B, PATZ1, PLCE1, CKAP2, AIMP2, STPG1, ATP5F1D, PSMD11, COA7, MTCH2, ISYNA1, MPI, NDUFB2, SRRT, PRKAR1B, DNAJC7, CLCN5, PGAM1, TRMT11, CLMP, ELOC, FAH, U2AF2, PRDX3, DENND6A, PCBD2, EBP, FOXM1, ALX1, RIPOR1, TIPIN, COQ3, WSCD1, PSMA3, PPARGC1B, MRPS2, ZBTB26, EPS8, GART, HOMER1, SMAGP, CDCA7, EOGT, CCT8, ZNF423, MAGI1, RNF34, FNIP2, LIN7C, ANXA8, AASDHPPT, ONECUT2, GALNT7, DLGAP5, NBN, H2BC9, H2BC13, ITSN1, NSDHL, CTDSPL, PRR5-ARHGAP8, RFXAP, NUP210, RCL1, PYM1, MAT2A, TRIML1, NAMPT, PSMD6, RDH10, ANGEL2, IDI1, TAF10, KHDC1L, GON7, RNF19B, SFXN4, TADA2A, COX7B, DCAKD, KLHL23, FIGN, ARMC6, FADS2, EIF1AY, EIF5A, SAA1, SRP9, TFCP2L1, SAAL1, CTPS1, ARHGAP28, MICOS10, STAG1, CENPF, LYRM7, TBL1XR1, TMEM38B, SLC5A6, PTPN4, ST3GAL5, TRAPPC2L, ENDOG, TMEM147, CHAMP1, KIF23, OSGIN2, NDUFB6, TRAP1, MRPL47, TFDP1, ACOX2, HERC5, H4C2, RBBP4, WDR19, CAT, SLC7A7, SPA17, NR2C1, PCGF5, LHFPL2, TFAM, ADGRG1, CNN3, EEF1E1, NUSAP1, GOLIM4, NDUFB9, PREPL, IDH1, EIF4EBP1, C5orf34, ETFDH, CSE1L, GSS, PKD2, LRRN1, AP1S1, ENO1, TP63, CCDC18, SELENOI, LDAH, GUCY1A2, HMGCS1, CABIN1, NDUFS6, RAP1GDS1, AKR1B15, MYBL2, MRPL22, ARL2, ETS2, XPOT, PRMT1, ZNF664, SLC15A4, SLBP, MRPL16, MSMO1, KANSL1L, SLC35D1, MAST2, LIAS, H1-5, SLC12A2, PXK, FDFT1, ARHGAP8, PSMC5, TMEM154, SCD, PTPN1, PRMT3, WASF1, SRSF3, NIPSNAP2, ANAPC7, MMAB, PQBP1, BTG2, H2AC21, RASSF2, H2AZ1, SIRT1, MED12L, PROSER1, PTPN14, GRWD1, BUB1B, MAPK3, MOCS1, CNN2, LARP1, TMC5, RNPS1, TTC9, H2AC15, H2AC8, MMACHC, CHTOP, KHDRBS1, NUDT4, ATP5MG, A2ML1, SEPHS2, COPRS, IRAK1BP1, H2AC14, LACTB2, TRMT10A, UTP14A, TALDO1, GINS1, HMGB2, TBL1X, DCLRE1A, CLDN6, SKA2, WDR4, GJC1, CDKN3, STC2, CASP3, RBM45, NDUFB5, USP21, DIS3L, PRSS22, RADX, CYP51A1, ACVR1B, APMAP, PHTF2, EBPL, DNPEP, SEPHS1, XPO5, ARL15, SSRP1, ALDH6A1, CDH18, G6PC3, CEP78, CTSV, METTL4, DCBLD1, SSBP3, ARSB, ESCO2, ATPSCKMT, ERCC4, C5orf22, CCND1, CNTN4, BORA, CEACAM1, SENP1, EBAG9, NETO2, KDM4A, PEBP1, GSDME, SYNPO, TCERG1, KIFBP, BCAT2, SPECC1, NDUFAF6, CYC1, FAIM, UCHL3, MTRFR, ALDH3B2, TRA2A, DNMT3L, BCCIP, CACYBP, TERF1, HMGN2, APEX1, EPHX1, SLIRP, DLG3, BCL2L1, SLC16A1, NCOA1, RPL26L1, TGFBR1, EXTL2, SLC16A6, HMGA1, POLR2E, UROS, NAA50, DNMT3B, PTGES3, GTF2A2, UBE2S, NKIRAS2, TSNAX, SLC25A33, METAP1, DBI, ABHD6, CENPN, AIFM1, NCOA5, RAN, NSMAF, ENC1, CASK, GSTM3, TIMM10B, TTC39B, SRR, H2AC25, OLFML1, PTPA, SAE1, E2F5, SIRAL1, TMEM97, U2AF1, MTHFD1, RANBP1, CASP2, HCCS, NCOA7, CCDC88A, CCNB1, CKAP2L, CISD2, SLC1A3, HNRNPAB, SGCB, ATPAF1, DLD, RFT1, DCTPP1, MFHAS1, RHBDD2, PDHB, ZDHHC17, DBF4, CPNE8, SRM, PCK2, AP5M1, DCUN1D5, MDC1, H2AC11, PTCD2, INA, PPIL1, PRKDC, NCAPG, ELOVL5, ABCF2, LRRC40, SLC38A1, MTHFS, SNRPD3, ADCY1, TMEM139, DPYSL2, H3C10, CNDP2, NPIPB3, CAB39L, VMA21, NME4, ANXA6, TPX2, CENPL, MCUR1, SRSF10, C15orf61, MFN2, S100A10, PATJ, SLC25A13, ADI1, DCTD, STAU1, ADAM22, RRM2B, TRAK2, RGL1, TLCD1, ARHGAP11A, CASD1, ST20-MTHFS, CRY1, WDR74, TRNT1, STXBP4, PCGF6, HACD2, MLXIP, SCLY, ASF1A, SLC39A14, CHCHD3, KIF4A, NUPR1, SFPQ, PSME3, ULBP1, NDUFB11, UBE2G2, SNRPF, PLEK2, NOC3L, DEPDC1, HYLS1, IMP4, DHFR, PCNT, MERTK, CEP135, BRMS1L, POLR1A, TMEM41A, PNPT1, KIF20A, SF3B5, NCBP1, INTS13, BANF1, CHPT1, ENOPH1, ZNRF3, ADAMTSL4, CLDN7, BTBD3, EEF2KMT, DAG1, ACER3, ANK3, ARPC4, SUMO3, PIK3R3, TRIM37, EPPK1, PPIF, PDCD2L, OCLN, LSM6, GUCA2A, LPGAT1, GLUD1, CLN6, COA6, AGPAT5, NOP16, COX6C, NDUFV1, TOE1, ARGLU1, PTBP2, ABCE1, TIMM50, THEM4, PHLPP2, TOMM22, PRMT9, AP1S3
Column: Table_1.xlsx-Down_FSKvC-Gene_Symbol
Caption: fold change (FC) either ≤-2 or ≥2, and P-value ≤ 0.05 (Figure 2A and **Supplementary Table 1**)  Click here for additional data file

Genes (6): MMP9, BAX, SYNC, CGA, BCL2, INHA
Column: Table_3.xlsx-Feuil1-Unnamed_8; Table_3.xlsx-Feuil1-Unnamed_17
Caption: The results are presented as a histogram (Figure 8A), with statistical values presented in **Supplementary Table 3**  Click here for additional data file

Genes (16): DAPK1, INHA, BCL2, CAV1, ITIH5, ANXA2, GCLM, NOS3, ANXA1, SYN2, MMP9, BAD, TGM2, SYN1, BAX, CGA
Column: fcell-09-633937.nxml--Overall_tests_of_univariate_models
Caption: test by two-ways ANOVA revealed significant modifications for most genes except GCLM and DAPK1 (**Table 3**)  Statistical analyses of individual gene effects following UCA1 knock-down ± FSK treatment (significant values are in red fonts)Y variableUCA1CGBCGAGCLMNOS3CAV1KI67SYN2TGM2ANXA2ITIH5SYN1ANXA1MMP9INHABAXBCL2DAPK1BAD

Paper: PMC8155540
